Gene lists read by software from the paper's tables and supplementary files (Rummagene). Names were converted to human gene symbols, whatever the organism studied; row order is not kept.

Genes (7): ACTB, HES1, HEY1, MYC, RBPJ, SNAI1, TRIM59
Column: 41419_2024_7324_MOESM7_ESM.docx-0-Gene

Paper: PMC11671593
